Paper: PMC8051948
Gene lists read by software from the paper's tables and supplementary files (Rummagene). Names were converted to human gene symbols, whatever the organism studied; row order is not kept.

Column: elife-61736-fig1-data2.xlsx-Figure_1-source_data_2B-Unnamed_1
Caption: and lysine 27 (H3K27) of histone H3 and by polycomb repressive complex 2 (PRC2) (**Figure 1—source data 2**)  Molecular signature database collection-Curated gene set enrichment from analyzing the differentially regulated genes in WD1 and WD5 males
Genes (1083): AASS, ABAT, ABCA8, ABCB1, ABHD8, ABLIM2, ABLIM3, ACAA1, ACAD11, ACE2, ACOT2, ACOX1, ACP3, ACSL5, ACTL6B, ACYP2, ADAM9, ADAMTS2, ADAMTSL2, ADAP2, ADARB1, ADCK5, ADCY1, ADCY5, ADGRE1, ADGRE5, ADGRF5, ADGRL1, ADGRL4, ADGRV1, ADH4, ADORA1, ADRA1A, AEN, AGBL5, AGFG2, AGPAT4, AHDC1, AHSA1, AIDA, AIFM2, AKAP12, AKIRIN1, ALDH1A1, ALOX12, AMOTL1, AMT, ANGPT2, ANK3, ANKRD16, ANKRD52, ANKRD54, ANP32A, ANXA1, ANXA2, ANXA3, ANXA5, ANXA6, AOC1, AP1M2, APH1B, APOBEC1, APOC2, APOC4, APOL6, APOLD1, APP, AQP2, AR, ARG2, ARHGAP18, ARHGDIB, ARHGEF10, ARHGEF16, ARHGEF19, ARHGEF28, ARHGEF3, ARHGEF37, ARHGEF38, ARHGEF6, ARID1A, ARL5A, ARNT2, ARPC1B, ARRDC3, ASPH, ATG101, ATP11A, ATP1A1, ATP1B1, ATP2A3, ATP4A, ATP6V0E2, ATP9A, ATXN2L, AXIN2, B2M, B3GALNT1, B4GALNT3, BAHCC1, BCAR3, BCL2, BCL2L13, BCL2L14, BCL7A, BCL9L, BDH1, BDNF, BEND5, BEX3, BEX4, BGN, BHLHE41, BICD2, BIN1, BLVRA, BMP3, BMP7, BMPR1B, BMS1, BNIP2, BPIFB6, BRI3BP, BSPRY, BST1, BST2, BTC, BTD, C10orf71, C11orf52, C1QA, C1QB, C1QC, C1QTNF9, C2orf68, C9orf152, CA2, CAB39L, CABLES1, CACNA1H, CACNA2D3, CACYBP, CAD, CADM1, CADPS2, CALD1, CALHM5, CAMK2B, CAPN2, CARD14, CARMIL1, CASP1, CASP8, CAVIN1, CAVIN2, CBLC, CBX6, CBX7, CCDC141, CCDC152, CCDC57, CCDC80, CCDC85A, CCDC91, CCL15, CCL23, CCL8, CCN1, CCN2, CCND1, CCNG1, CCSER2, CD163, CD1D, CD209, CD300A, CD302, CD48, CD53, CD59, CD81, CD82, CD84, CDC14A, CDCA7L, CDH13, CDK14, CDKL1, CEBPD, CELA1, CELSR1, CELSR2, CERS4, CFP, CGNL1, CHAD, CHGA, CHMP4C, CHST15, CHST4, CIB2, CIC, CILP, CIRBP, CITED4, CKM, CLCNKA, CLDN10, CLDN7, CLEC10A, CLEC1A, CLEC4C, CLIC6, CLOCK, CLTB, CMC2, CMKLR1, CMPK2, CMTM4, CNGB3, CNTLN, COL12A1, COL27A1, COL4A3, COL6A1, COLEC12, COMT, CPA2, CPED1, CPNE8, CPQ, CRACDL, CREB3, CREB3L4, CROCC, CRYAB, CSGALNACT2, CTCFL, CTDSP1, CTPS2, CTSS, CTSZ, CTTNBP2NL, CXCR4, CXXC5, CYB5R3, CYBB, CYP2F1, CYP4F2, CYP4V2, CYRIA, CYTH3, CYTIP, DAGLB, DALRD3, DCBLD2, DEGS2, DENND11, DENND2D, DENND5A, DEPP1, DGKG, DHRS3, DIRAS2, DNAJA4, DNAJB13, DNAJB4, DNPH1, DOCK10, DPP7, DPT, DPY19L1, DPYSL3, DSE, DSG2, DSP, DUOXA1, DUSP10, DXO, E2F1, ECE1, ECHDC2, EEIG2, EFEMP2, EGF, EGFL6, EHBP1L1, EHD2, EHD3, EHF, EIF2AK2, EIF2S2, ELF3, ELOVL5, ELOVL7, ELP3, EMP3, EMX2, ENC1, ENDOU, EPB41L2, EPB41L4B, EPB41L5, EPCAM, EPHA1, EPHB2, EPHX1, EPS8L2, EPSTI1, ERAP1, ERBB3, ERBB4, ERG, ESPN, ESRP1, ETS1, EVC, EVC2, EXOC4, EXOC6, FAAH, FADS3, FAM114A1, FAM117A, FAM124A, FAM149A, FAM167A, FAM180A, FAM20C, FAM53B, FAM78B, FAS, FBLN5, FBXW9, FCGR2A, FERMT1, FEZ2, FGF21, FHL1, FIBIN, FILIP1L, FKBP14, FKBP4, FKBP7, FLI1, FLT1, FMO2, FN3K, FNDC3B, FNDC5, FOCAD, FOLR3, FOSB, FREM2, FRK, FSD2, FSTL3, FYB2, FZD4, FZD6, GAB2, GALNT15, GALNT3, GAREM1, GARRE1, GBP2, GBP6, GCLM, GDA, GDF3, GFUS, GGCX, GGT1, GIGYF1, GIMAP4, GIMAP6, GIMAP8, GJA5, GJB1, GJB2, GJB3, GJC1, GLIPR2, GLIS3, GLT1D1, GLT8D2, GMFB, GNG2, GNGT2, GOLGA7B, GOLIM4, GPC1, GPR160, GPR65, GPRASP2, GPRC5C, GPRIN1, GPRIN3, GPX3, GPX7, GRB7, GREB1, GREM2, GRID1, GRK5, GSAP, GSPT2, GTPBP4, GUSB, H1-5, H2AC4, H2BC11, H3C15, HAP1, HAS1, HAVCR1, HCLS1, HEBP1, HECW2, HERC6, HIF1A, HILPDA, HLF, HMGCS1, HOOK1, HOOK2, HOXA10, HOXA13, HOXA9, HOXB8, HOXB9, HOXD3, HPCA, HPN, HPRT1, HR, HSD17B4, HSDL2, HSPA12A, HSPB1, HTRA1, HTRA3, ICAM2, IER5L, IFFO2, IFIT3, IFITM3, IFRD1, IFT56, IGF1R, IGFBP2, IGSF6, IKBIP, IL1RN, IL7R, ILDR1, INAVA, INMT, INPP4B, INSIG1, INSIG2, IRF6, IRX2, ISYNA1, ITGA1, ITGA6, ITGA7, ITGAD, ITGB1, ITGB5, ITGB6, ITGBL1, ITIH2, ITPRIPL1, ITSN1, JCAD, JDP2, JPH1, JPT2, KANSL1L, KAZN, KCNA5, KCNIP3, KCNJ14, KCNK1, KCNK5, KCNT1, KCTD10, KIAA0040, KIAA1549, KIF26B, KIRREL1, KLC1, KLF14, KLF16, KLF6, KLHDC7A, KLHL13, KLHL23, KLHL5, KMT2B, KMT2D, KRCC1, KRT18, KRT222, KRT79, KRT8, LACC1, LAD1, LAMA1, LARGE2, LBP, LDLRAD3, LDLRAD4, LEP, LGALS1, LGALS13, LGALS3, LGALS3BP, LGMN, LGR4, LHFPL2, LILRB3, LIMS2, LIPF, LLGL2, LOX, LPCAT3, LPXN, LRP11, LRP4, LRPAP1, LRRC75B, LRRK2, LRTM1, LSS, LTA4H, LUM, LUZP1, LY9, LYN, LYNX1, LYVE1, MAB21L3, MAFF, MAL, MALT1, MAN2B2, MAOA, MAP3K20, MAP3K21, MAP3K6, MAP4K4, MAP6, MAPK13, MAPK8IP1, MAPT, MARCHF1, MARCHF2, MARCKSL1, MARVELD2, MBOAT1, MBP, MC2R, MCF2L, MDFIC, MEDAG, MEGF11, MEOX2, MEST, MFAP5, MFNG, MGAT3, MGAT4A, MGP, MID2, MLLT6, MLPH, MLXIPL, MMD, MMP12, MMP7, MNDA, MNT, MPDZ, MPEG1, MPP7, MPZL2, MS4A5, MS4A6A, MS4A7, MSLN, MSR1, MSRB2, MSTN, MT3, MTARC1, MTMR10, MTMR6, MUC13, MUSTN1, MVP, MYH14, MYL12A, MYL4, MYLIP, MYO10, MYO1C, NAAA, NAP1L1, NAP1L5, NAPEPLD, NAV2, NCAN, NDN, NDRG2, NEB, NECTIN4, NEDD8, NEDD9, NEK6, NFIC, NFIL3, NFKBIA, NGEF, NHSL3, NINJ1, NLN, NOC3L, NPC2, NPNT, NPR3, NRP1, NT5E, NTN4, NXPH1, OAS2, OCLN, ODAD4, ODR4, OLFML3, OPTN, OSBP2, OSBPL10, OSBPL6, OSGIN2, OSMR, OSTF1, OSTM1, OTOP1, OVOL1, OVOL2, P2RY10, P3H1, P4HA1, PABPN1, PAK6, PALM2AKAP2, PAM, PANK1, PAQR5, PAQR7, PAQR9, PARP3, PARP9, PATJ, PAX2, PCBD1, PCDH7, PCOLCE, PCOLCE2, PCP4L1, PCSK6, PCYOX1, PDE2A, PDE7A, PDE7B, PDK4, PDLIM7, PDZK1, PDZK1IP1, PDZRN3, PECAM1, PEG3, PERP, PEX11G, PFKP, PGAP6, PGCKA1, PHACTR2, PHF8, PHLDA1, PIGK, PIGR, PIGS, PIK3C2G, PIP5K1B, PKDCC, PKHD1, PKIA, PKIG, PKP2, PKP3, PLA2G2E, PLA2G7, PLCB1, PLCD3, PLCE1, PLCH1, PLEK, PLEKHA2, PLEKHA6, PLEKHG4, PLEKHH1, PLET1, PLIN2, PLOD2, PLOD3, PLPPR4, PLS1, PLTP, PLXNA4, PLXNB1, PM20D1, PMEPA1, PODNL1, POGLUT3, POLD4, POLR1A, PON1, PON2, POSTN, POU3F3, PPARGC1A, PPFIBP1, PPIC, PPIP5K1, PPP1R36, PPP2R5B, PRDM5, PRELP, PREX2, PRKAG3, PRKAR2B, PRKCH, PRNP, PROM1, PROS1, PRPS1, PRR12, PRR15L, PRR16, PRRC2A, PRRG4, PRSS8, PRUNE2, PSMB10, PTCHD4, PTGER3, PTGES, PTH1R, PTK7, PTX3, PVR, PXDC1, PXDN, QSOX1, RAB29, RAB7B, RAB8B, RAB9B, RAI1, RAI14, RAMP2, RAP1GAP, RAP1GAP2, RAPGEFL1, RARRES1, RARRES2, RASGRF2, RASL12, RASSF7, RBFOX3, RBM24, RBM28, RBMS1, RBMS3, RBP4, RCBTB1, RCSD1, REC8, RET, RETREG1, RFFL, RGL1, RGS1, RGS11, RHBDD3, RHOC, RIGI, RIMKLB, RIMS4, RMC1, RNASE2, RNASEL, RND3, RNF128, RNF150, RNF43, ROCK2, RPGRIP1, RRAGD, RRAS2, RRP12, RSAD2, RSU1, RTL8C, RTN2, RTN4, S100A10, S100A11, S100A4, S100A8, S100B, S100PBP, S1PR1, SACK1H, SALL1, SAMD10, SAMD4A, SAMD9L, SASH1, SCD, SCNN1A, SCOC, SCRIB, SDSL, SEC14L4, SEL1L3, SELPLG, SEMA4A, SEMA4G, SERPINA3, SERPINB6, SERPINE1, SERPING1, SERPINH1, SESN2, SETD1B, SFR1, SFRP4, SFRP5, SGCB, SGCD, SGCE, SGO2, SGSM2, SH3BP5, SH3GL2, SH3TC1, SH3TC2, SH3YL1, SHANK2, SHROOM1, SHROOM4, SIPA1L3, SLAIN2, SLC10A5, SLC10A6, SLC12A4, SLC13A4, SLC16A1, SLC16A11, SLC16A12, SLC16A2, SLC18A1, SLC23A1, SLC25A25, SLC26A3, SLC2A5, SLC30A2, SLC34A2, SLC36A2, SLC44A4, SLC45A3, SLC4A4, SLC4A7, SLC5A7, SLC5A9, SLC60A1, SLC66A3, SLC6A13, SLC6A9, SLFN12L, SLFN5, SMAGP, SMC2, SMIM22, SMIM5, SMPDL3A, SMYD1, SNCG, SNRK, SNRPN, SNX33, SOD3, SORBS1, SOWAHB, SOWAHC, SOX12, SOX17, SOX9, SP140, SPAAR, SPACA6, SPAG9, SPARC, SPCS3, SPINT1, SPINT2, SPN, SPON1, SPTAN1, SPTBN1, SREBF2, SRGN, SSPN, ST14, ST3GAL1, ST3GAL5, ST8SIA4, STAMBPL1, STARD10, STARD13, STARD8, STAT6, STIM2, STK17B, STK39, STMND1, STRBP, SUCNR1, SULF1, SULT4A1, SUOX, SYAP1, SYCP3, SYNGR1, SYNPO2, SYP, SYTL1, TACC2, TACSTD2, TANK, TAPBPL, TATDN2, TBC1D30, TBC1D9B, TBCD, TBX2, TCEA2, TDRD7, TECR, TESK2, TFCP2L1, TFPI2, TFR2, TGM2, THBS1, TIMP1, TINAGL1, TJP3, TLE2, TLN2, TLR4, TLR7, TLR8, TM4SF1, TM4SF19, TM4SF5, TM6SF1, TMBIM1, TMC4, TMCC3, TMED5, TMEM102, TMEM106A, TMEM125, TMEM139, TMEM140, TMEM164, TMEM184A, TMEM209, TMEM229A, TMEM25, TMEM43, TMEM45B, TMEM50A, TMEM79, TMEM94, TMEM98, TMPRSS2, TNFAIP3, TNIP3, TNK1, TNRC18, TP63, TPD52L1, TPH2, TPM4, TRABD, TRAF3IP2, TRAPPC14, TRDN, TRIM28, TRIM39, TRIM63, TRIM7, TRPV3, TRUB2, TSC22D2, TSC22D3, TSPAN17, TSPAN6, TST, TTC36, TTC39A, TTLL10, TTLL7, TUBA1A, TUBB2A, TUBB6, TXNDC17, TYROBP, UACA, UBD, UBXN11, UCP3, UFM1, UFSP2, UNC119, UNC93A, UNK, VAMP1, VASN, VCAM1, VEPH1, VGLL3, VHL, VIM, VMAC, VSIR, VSTM2A, VWA5A, WDR38, WDR72, WDR90, WFDC2, WNK2, WNK4, WNT8B, WWTR1, YIPF2, YWHAQ, ZBP1, ZBTB14, ZBTB38, ZC2HC1A, ZFAND2A, ZFYVE28, ZMIZ2, ZMYM3, ZNF367, ZNF395, ZNF48, ZNF503, ZNF512B, ZNF687, ZNF692, ZNF697, ZNF771, ZNRF3, ZSWIM5
